Source: Rummagene, which extracts columns of genes from supplementary tables. Genes are given as human symbols even where the study used another organism, and not in the table's order.

Genes (220): ABL1, ARL14EP, ATG13, ATP8A2, B2M, BAD, BARD1, BAX, BBC3, BCAR1, BCL2, BCL3, BRCA1, CALR, CBL, CCL19, CCR7, CD14, CD247, CD40, CD40LG, CD47, CD48, CD74, CDH1, CDH2, CDH4, CDK2, CLEC2B, CLEC2D, CREB1, CRK, CRKL, CSF1, CSF1R, CSF2, CSF2RA, CSF2RB, CSF3R, CX3CL1, CXCL12, CXCR4, CYBA, CYBB, DAG1, DOCK1, EGFR, FADD, FCER1G, FGFR1, FLT1, FLT3, FLT3LG, FOXO3, FYN, GATA1, GRB2, GZMB, HCST, HDAC1, HGF, HIPK2, HLA-B, HLA-C, HLA-E, HLA-G, IFNG, IFNGR1, IFNGR2, IGF1, IGF2, IGF2R, IL10, IL12RB1, IL12RB2, IL13, IL13RA1, IL13RA2, IL15, IL15RA, IL18, IL18R1, IL18RAP, IL2, IL2RA, IL2RB, IL2RG, IL3RA, IL4, IL4R, IL6, IL6R, IRAK2, IRAK4, IRF4, ITGA1, ITGA11, ITGA2, ITGA3, ITGA4, ITGA5, ITGAV, ITGB1, ITGB3, ITGB5, ITGB6, JAK1, JAK2, JAK3, KDR, KIR2DL1, KIR2DL2, KIR2DL3, KIR2DL4, KIR2DS4, KIR3DL1, KIT, KITLG, KLRB1, KLRC2, KLRC3, KLRD1, LAT, LCK, LCP2, LGALS3, LILRB1, LIMK1, LRP1, LY96, MAP2K3, MAP2K4, MAP2K6, MAP3K1, MAP3K7, MAX, MET, MFGE8, MICA, MICB, MIF, MKNK1, MLST8, MST1, MTOR, MXD1, MYC, MYD88, MYH9, MYO1E, NCF1, NCF2, NCF4, NECTIN2, P2RX7, PAK1, PARP1, PDPK1, PPARG, PRF1, PRKCQ, PTGER2, PTGER4, PTK2B, PVR, PXN, RAD50, RAET1E, RAF1, RAPGEF1, RASGRP1, RASSF5, RELA, RELB, RIPK1, ROCK1, RPTOR, S100A8, S100A9, SH2D1A, SHC1, SIRPA, SLC3A2, SLC7A10, SLC7A11, SMAD2, SMAD3, SMAD4, SPI1, STAT1, STAT3, STAT4, STAT6, SYK, TAB2, TAB3, TGFB1, TGFBR1, TGFBR2, THBS1, TICAM1, TIRAP, TLR4, TNF, TNFRSF1A, TNFRSF1B, TRADD, TRAF1, TRAF2, TRIP10, TSC1, TSC2, TYK2, ULBP1, ULBP2, ULBP3, VAV1, VEGFA, WIPF1, ZAP70
Column: supplementary_table_s3_bbab103.xlsx-results_acsn-PHOSPHORYLATION
Caption: triplets and associated each triplet with their occurrence in each map, for each database (**Supplementary Tables S3**)  Click here for additional data file

Genes (217): ARL14EP, ATG13, ATP8A2, B2M, BAD, BARD1, BAX, BBC3, BCAR1, BCL2, BCL3, BRCA1, CALR, CBL, CCL19, CCR7, CD14, CD247, CD40, CD40LG, CD47, CD48, CD74, CDH1, CDH2, CDH4, CDK2, CFL1, CLEC2B, CLEC2D, CREB1, CRK, CRKL, CSF1, CSF1R, CSF2, CSF2RA, CSF2RB, CSF3R, CX3CL1, CXCL12, CXCR4, CYBA, CYBB, DAG1, DOCK1, EGFR, EIF4B, EIF4E, FADD, FCER1G, FLT1, FLT3, FLT3LG, FOS, FOXO3, FRS2, FYN, GAB2, GATA1, GRB2, GZMB, HCST, HDAC1, HGF, HLA-B, HLA-C, HLA-E, HLA-G, IFNG, IFNGR1, IFNGR2, IGF1R, IGF2, IGF2R, IL12RB1, IL12RB2, IL13, IL13RA1, IL13RA2, IL15, IL15RA, IL18, IL18R1, IL18RAP, IL2, IL2RA, IL2RB, IL2RG, IL3RA, IL4, IL4R, IL6, IL6R, IRAK1, IRAK2, IRAK4, IRF4, IRS2, ITGA1, ITGA11, ITGA2, ITGA3, ITGA4, ITGA5, ITGAV, ITGB1, ITGB3, ITGB5, ITGB6, JAK1, JAK2, JAK3, JUN, KDR, KIR2DL1, KIR2DL2, KIR2DL3, KIR2DL4, KIR2DS4, KIR3DL1, KIT, KITLG, KLRB1, KLRC2, KLRC3, KLRD1, LAT, LCP2, LGALS3, LILRB1, LIMK1, LRP1, LY96, LYN, MAP2K3, MAP2K4, MAP3K7, MAX, MET, MFGE8, MIF, MKNK1, MLST8, MST1, MTOR, MXD1, MYC, MYD88, MYH9, MYO1E, NCF1, NCF2, NCF4, NFKBIA, P2RX7, PARP1, PDPK1, PLA2G2A, PLA2G4A, PLCG1, PLCG2, PPARG, PRF1, PRKCQ, PTGER2, PTGER4, PTK2B, PXN, RAD50, RAF1, RAPGEF1, RASGRP1, RASSF5, RELA, RELB, RIPK1, RPTOR, S100A8, S100A9, SH2D1A, SHC1, SIRPA, SLC3A2, SLC7A10, SLC7A11, SMAD2, SMAD3, SMAD4, SPI1, STAT1, STAT3, STAT4, STAT6, SYK, TAB2, TAB3, TGFB1, TGFBR1, TGFBR2, THBS1, TICAM1, TIRAP, TLR4, TNF, TRADD, TRAF1, TRAF2, TRIP10, TSC1, TSC2, TYK2, VAV1, VEGFA, WASF2, WIPF1, ZAP70
Column: supplementary_table_s3_bbab103.xlsx-results_acsn-PHOSPHORYLATION_1
Caption: triplets and associated each triplet with their occurrence in each map, for each database (**Supplementary Tables S3**)  Click here for additional data file

Paper: PMC8425390
